Paper: PMC7158894
Gene lists read by software from the paper's tables and supplementary files (Rummagene). Names were converted to human gene symbols, whatever the organism studied; row order is not kept.

Column: NH-21-62.nxml--Attitude_items
Caption: individuals had never taken any preventive measures in order to protect themselves from noise (**Table 8**)  Practice of the respondents towards NIHLPreventionD2D3D4D5D6D7D8D9D10
Genes (11): BBS9 C12orf57 C2 C3 C4A C5 C6 C7 C9 PLAC8 SUPT20H

Column: NH-21-62.nxml--Practice_items; NH-21-62.nxml--Practice
Caption: individuals had never taken any preventive measures in order to protect themselves from noise (**Table 8**)  Practice of the respondents towards NIHLPreventionD2D3D4D5D6D7D8D9D10
Genes (6): ACKR2 CENPX DIO2 DIO3 MAB21L3 UBA7

Column: NH-21-62.nxml--Unnamed_1
Caption: individuals had never taken any preventive measures in order to protect themselves from noise (**Table 8**)  Practice of the respondents towards NIHLPreventionD2D3D4D5D6D7D8D9D10
Genes (8): C2 C3 C4A C5 C6 C7 C9 SUPT20H
